Gene lists read by software from the paper's tables and supplementary files (Rummagene). Names were converted to human gene symbols, whatever the organism studied; row order is not kept.

Genes (19): ANKH ASAP1 CA10 CABYR CAMSAP1 EBF2 ERN1 EXD3 FOXK2 GAP43 GFPT2 GJB5 KIF27 KLHL4 LYN PCNX2 PXDN SLC25A48 TSNARE1
Column: 12864_2023_9302_MOESM1_ESM.xlsx-Table_S1-Annotation1
Caption: rate evaluation. A Male and female ducks' body weight growth curve from birth to **1**  Additional file 1: Supplementary Table S1. The significant SNPs associated with RGRs and the gene annotation. Supplementary Table S2. The KEGG and GO enrichment of RGR-associated genes. Supplementary Table S3. The significant SNPs associated with AGRs and the gene annotation. Supplementary Table S4. The KEGG and GO enrichment of AGR-associated genes. Supplementary Table S5. Heterogeneity and directional horizontal pleiotropy test of SNPs associated with AGRs, RGRs, and birth weight. Supplementary Table S6. The MR analysis results between exposures of AGR, RGR, birth weight and the outcome of the 120-day body weight. Supplementary Table S7. The metadata of all samples used in the research

Genes (16): ANKH ASAP1 CA10 CAMSAP1 EBF2 ERN1 EXD3 GAP43 GFPT2 GJB5 KIF27 KLHL4 LYN PXDN SLC25A48 TSNARE1
Column: 12864_2023_9302_MOESM1_ESM.xlsx-Table_S2-Input

Genes (11): ARHGAP12 ASAP1 AXIN1 BTN1A1 CABYR CYP21A2 FRK LYN NRDC PRKAG2 SESN1
Column: 12864_2023_9302_MOESM1_ESM.xlsx-Table_S3-Annotation1

Paper: PMC10223888
